Source: Rummagene, which extracts columns of genes from supplementary tables. Genes are given as human symbols even where the study used another organism, and not in the table's order.

Genes (26): DOT1L, NQO1, CDK5RAP1, GTF2H3, RBM4B, ULK1, CLDN7, ADAM22, SETD1B, CCNL1, KDM1A, SRPK2, NONO, CCND1, SMNDC1, P2RX4, CWC22, SHROOM2, ZCRB1, ARRB1, SFPQ, MBNL1, PLA2G6, BATF3, DVL3, FGFR1
Column: PRO-33-e4847-s002.xlsx-Table_S3-Unnamed_0
Caption: revealed that KMT2D indeed binds a high number of transcripts in the nucleus (Tables **S1**)  Table S1. List of the mRNAs identified in the different RIP‐Seq experiments (RIP1, RIP2, RIP3, and RBR‐polyQ RIP). Table S2. List of the ncRNAs identified in the different RIP‐Seq experiments (RIP1, RIP2, RIP3, and RBR‐polyQ RIP). Table S3. Number of replicates in the KMT2D RIP‐qPCR experiments. Table S4. List of the splicing‐related ncRNAs identified in the different RIP‐Seq experiments (RIP1, RIP2, RIP3, and RBR‐polyQ RIP). Table S5. List of the super‐enhancer lncRNAs identified in the different RIP‐Seq experiments (RIP1, RIP2, RIP3, and RBR‐polyQ RIP)  Click here for additional data file

Paper: PMC10731558
